Paper: PMC9039264
Gene lists read by software from the paper's tables and supplementary files (Rummagene). Names were converted to human gene symbols, whatever the organism studied; row order is not kept.

Column: Table_7.XLSX-Sheet1-mRNA_Gene
Caption: network is in shown in Supplementary Figure S1 and detailed information is provided in **Supplementary Table S7**  Details of the differentially expressed (DE) interaction network  Click here for additional data file
Genes (224): MTTP, SLC27A4, ZC3H12D, OLFM4, DPP4, SLC13A4, FER1L6, PLA2G7, CCSER2, G6PC1, GATA5, PEX11A, SLC7A7, PRIMPOL, SLC2A2, ASPDH, FAM13B, PRDM16, ACSL5, ERC2, NCCRP1, AGMAT, NXPE2, CLTRN, FOXD2, ENPEP, MSMB, AICDA, SHISAL2B, LRAT, GK, LPGAT1, ANGPTL3, SLC28A1, FABP2, NPAS2, CAPN11, OTOP3, ADIPOQ, APOA2, MYRFL, STING1, ABCC11, MS4A10, UPK3A, FCAMR, EPHX2, CD22, DENND5B, SLC20A2, OTC, A1CF, FETUB, MALRD1, CHKA, ANOS1, NOS2, HOXB13, APOC2, ODC1, SLC37A2, ENPP3, RTP3, CIDEB, SLC30A10, ADTRP, DAB1, CACNB4, GIP, BAIAP2L2, SOX6, AGMO, PHOSPHO1, TM4SF5, UNC5CL, ME1, AFM, MAOB, SLC5A12, BMP8B, PM20D1, EFR3B, TRARG1, FUT5, CNGB3, HOXA11, ACE, PREB, ANGPTL5, GRPR, CES2, FGF19, NCOA4, SORD, DPP6, CCN6, TAFA4, KCNIP1, CDR2, ACBD5, UPB1, GPD1, GALNT17, DAO, GPAT3, KIFC3, MME, ABCG2, INSL5, PROM1, TPM2, SGK3, GRIFIN, APOA4, HABP2, SEC16B, NCKAP5, EFCAB13, EHHADH, ANO5, ZDHHC21, TMEM121B, TMPRSS15, SOAT2, SUGCT, ADA, MFAP3L, CD79B, RBP2, ABHD6, F13B, GJB3, ANXA13, CLEC17A, NR0B2, CLIC5, ATF7IP2, BMP8A, TIMP4, SCCPDH, CLDN8, MICAL1, NAGS, ONECUT2, BCO1, PKD1L2, MIA2, GATA4, RMND1, SLC15A1, PAX5, SLC2A12, ABCC2, SMLR1, SPINK1, CAT, HEPACAM2, FMO5, TMEM45A, HSD17B11, PECR, CTNNA2, PFKFB1, WDR72, FERMT2, ACSL1, CES3, ACOT12, TBX3, HACL1, XKR9, TM6SF2, ADIPOR2, APOC3, SERPINA5, ST6GALNAC6, LCP1, ABCG8, CDC42BPA, SLC24A4, NECTIN4, SLC5A1, SLC2A5, AQP7, SNX25, SEMA5A, SLURP1, KCNS1, PCSK5, EDN2, TTC6, OAT, WDR11, IKZF3, KHK, ACAA1, MS4A18, PI3, SYTL5, IFT25, IL7, USP54, MYO1B, NUGGC, DNAJB7, UPK1B, ALDH1A3, ATP7B, CUBN, GSDME, APOB, FABP4, GIMD1, LCT, SLC28A2, SLC13A1, ABHD1, CREB3L3, CA12, HOXD10, SCTR, ASAH2, CCL25, GP2

Column: Table_4.XLSX-RX_mRNA-Feature
Caption: (Figure 4B) selected by RX. The detailed results of RX can be found in **Supplementary Table S4**  Details results of the two-step machine learning approach (RX)  Click here for additional data file
Genes (14): CELF3, GRPEL2, GSPT2, SCN3A, GPR158, OLFM3, NCF4, TMEM244, HIBADH, PPP2R3A, OSBPL3, FRS3, RAB44, TNFAIP3

Column: Table_3.XLSX-mRNA_ANvsSE-mRNA_Gene_Name
Caption: which 95 were upregulated and 95 were downregulated (Figure 2B). Details are provided in **Supplementary Table S3**  Differentially expressed lncRNAs and mRNAs  Click here for additional data file
Genes (544): UNC5CL, RPL21, UCHL3, SEC14L2, CDK14, TMPRSS15, SERPINB13, SLC27A4, SNX10, ENPP2, MYBPC1, CENPC, DNAJB14, DLG1, SLC27A2, SLC6A14, EDN2, ASPDH, SOX6, SLC30A10, PTPRZ1, NDUFA12, MARK3, OTOP3, LCT, SLC60A1, ACHE, SPDEF, PHOSPHO1, UPK3A, TXNL4B, MEP1A, TFDP2, FABP4, F13B, EFR3B, ZNF644, JAZF1, FUT5, L3MBTL3, BMP8A, ANGPTL3, VPS52, TRIM38, NOS2, PORCN, CPO, KIF2A, AQP7, KLHL4, AGMO, VEPH1, FERMT2, MTF1, NOS1, TTC6, NFYC, GRAMD2B, PKD1L2, GRPR, A1CF, CPED1, PAX5, UNC93A, ANXA10, RMND1, CFAP54, SEC16B, ACE, ECPAS, HACL1, TLCD3A, CD22, SUGCT, PM20D1, NTNG1, OTC, LRRC28, LIMA1, WDR72, OLFM4, CADM2, CTNNA2, BCAS1, GDA, HOXA13, APOA2, ODC1, ERC2, GK, RLIM, RTP3, CCDC7, ENPP7, GP2, MSMB, SH3RF2, USP54, GAL3ST2, TRMT9B, TBC1D13, SCCPDH, MAP2, DNAJB7, AKAP6, TBX3, UPB1, ITLN1, GJB3, IKZF3, PI3, STK38L, AHNAK, ENPEP, TTI1, PLA2G10, B3GNT7, LRRFIP1, IPCEF1, ALDH1A3, RXRG, FNBP1, SCTR, SLC13A1, CD226, SEMA5A, SMARCAL1, TTLL7, SLC26A2, GPD1, FOXD2, COL2A1, ST6GALNAC6, BRAF, PLSCR4, ABCC11, CAT, LYPD8, TEX26, HOXA11, ZC3H12D, ABI3BP, PIK3C2G, SLC7A9, CIT, LPGAT1, ADTRP, LRAT, PIWIL3, IL7, FETUB, DBNDD1, PRIMPOL, GPHN, SORBS1, METTL15, RPAP2, LSAMP, ACOT12, BAIAP2L2, SLC13A4, ATOSA, CCL16, ALMS1, CD58, ATP10B, SERPINA5, TNFRSF11B, ABHD1, KRT79, NDST4, MICAL1, TGM3, SNX25, NEXN, AFM, CHKA, CLASP2, TIMP4, PFKFB1, GNE, CEP112, NCOA3, GIP, NPC1L1, NCF2, EPHA4, DACH2, ERC1, CACNB4, FAM3D, CCL26, MGA, ANXA13, MS4A18, DPP10, MTBP, TFF2, SHC4, KHK, APOC3, TSPAN1, CEP350, PRDM16, HHAT, WDPCP, ITGB3, MYO1B, BDP1, GATA5, TLR2, SORD, HEPACAM2, CLEC17A, STX19, ZBTB7C, NR0B2, PREB, ZG16, ADGRE3, PRKCE, MYO6, CCN6, SLC19A1, TPD52L1, PDZK1, OXNAD1, VNN1, CDO1, KIF27, ENTPD4, HSD17B11, ADIPOQ, NAALADL2, ARHGEF28, DPM1, MALRD1, GRIFIN, FER1L6, HOXD10, PROM1, DAPL1, B3GALT5, CASP3, SLC8A1, KIFC3, TM4SF4, ICE2, TM6SF2, HUWE1, TRIM44, MYO1A, SPINK1, HOXB13, S100A2, ACVR1C, GUCY1A1, CDR2, ST3GAL4, PLCB4, SLC26A3, SLC5A1, B4GALNT2, HLCS, DOCK7, NCK1, MTTP, ST3GAL5, STEAP3, GPLD1, AGMAT, NUGGC, SLC20A2, SYTL5, TACC2, BMP8B, CEP83, SLC14A2, ME1, MYRFL, CLTRN, STING1, MB, CIDEB, PTPRD, EHHADH, ATF7IP2, APOA4, CREB3L3, MKNK1, NEK10, DPP4, MID1, CAPN8, CAMTA1, SLC28A2, DTNA, PCLO, IFT25, ATP7B, GSDME, APOB, PCSK5, KIF3A, PON3, SLC7A7, AQP8, TMEM121B, CCL25, SMLR1, TMEM45A, DAO, TBL1XR1, PLB1, SORCS1, GNA14, SLC15A1, DZIP3, KCNIP1, CA12, PLA2G4F, ANKRD44, ACBD5, IL1RAP, CNGB3, MYOF, DLGAP1, SVOPL, FCHSD2, LRRC31, RIMKLB, NPNT, PLCE1, ASAH2, PXK, NCCRP1, INSL5, ACAA1, SLC2A12, NAGS, AHCYL2, PTPRM, NSD1, FGF19, MAPK10, CPT1A, LIPC, LRRC34, MIA2, RBP2, B4GALNT3, DMD, PECR, GAB1, ANOS1, PMP22, STMN4, PIKFYVE, LPP, CES2, AICDA, MAOB, UNC5D, PLA2G7, FGF1, KRT15, ZKSCAN5, KLHL13, SNX2, FAM162A, GCG, NECTIN4, PPP1R10, REPS2, TTLL5, HABP2, PTPRK, GARNL3, IL18RAP, FMO5, MAT1A, SVOP, ARFIP1, BEND7, CHST3, XKR9, SLC37A2, APOC2, MS4A10, SOAT2, ARHGAP12, NCKAP5, CAPN11, OAT, ITM2C, ZDHHC21, FABP2, UPK1B, CA4, NCOA4, SLC39A14, FGGY, ALG1, NCOA2, TTF2, A4GNT, BLTP1, TCF4, KRT74, EFCAB13, QTMAN, ABCG8, NCAM1, ABLIM3, BRINP3, C5, GPAT3, ELAVL2, PKIB, STAT4, AK4, UTRN, SHISAL2B, SLC5A12, SLC24A4, PKHD1, CPS1, DCTN1, BPI, MCTP1, BNC2, NR2C2, MME, CRTC3, BCO1, EPHX2, DAB1, RFX3, DHX57, ANO5, NXPE2, TRARG1, CLIC5, NR1I3, ACSL5, B3GNT3, KIAA1217, MGAM, ABCG2, CUBN, DNM3, ANKIB1, PRICKLE2, CD79B, SIDT2, ABCC2, HIVEP2, RPS6KC1, CHST4, TINAG, SYK, ACSL1, TREH, SYT7, ALPK1, TLE4, SGK3, INTU, BTNL9, TPM2, CCDC70, SLC4A4, RGS22, G6PC1, PIK3AP1, MFAP3L, FRA10AC1, SDR16C5, ABHD6, ABCG5, TRIM16, SATB2, EGLN2, SFMBT1, CALD1, TFRC, SUPT5H, TAFA4, WAPL, SLC28A1, GFM2, KCNS1, RIMS2, DYSF, POU2F3, SLC2A5, SLC23A1, CLDN8, CASP6, CES3, TUFT1, NEDD4L, GIMD1, WDR11, BMAL1, GPC5, KIAA1328, TGM5, RB1, CSTA, ADGRL2, RALGAPA1, GALNT17, CCSER2, ADIPOR2, ADA, ST6GAL2, SLURP1, SLC2A2, ECHDC1, FAM13B, BPIFB1, SPTSSB, CDC42BPA, ANGPTL5, MKLN1, DPP6, ENPP3, PMM2, ABCA12, NPAS2, ONECUT2, TM4SF5, AGXT2, LCP1, GATA4, GMDS, DGAT2, PEX11A, DENND5B, C2CD5, FCAMR, ZP2, FOXP1
